Paper: PMC3766266 (part 84 of 105)
Gene lists read by software from the paper's tables and supplementary files (Rummagene). Names were converted to human gene symbols, whatever the organism studied; row order is not kept.

Column: 1476-4598-12-70-S6.xlsx-c2_all_v3_1_symbols_7ARACNE_FAe-Unnamed_348
Genes (260): ABHD14B, ACKR1, ADAMTS20, ANKRD18A, ANPEP, AOPEP, ARFIP1, ARHGAP12, ARHGAP18, ASAH2B, ASB7, ATAD2, ATOH1, ATP1B3, ATP2B4, ATP5F1B, ATP5IF1, ATP6V0E1, ATXN1, B3GNT5, BCAT2, BRCA2, BRD10, C11orf24, CACNA1G, CATSPERE, CAV1, CBX3, CCNB2, CCNG2, CDC16, CDC25C, CDC42SE1, CEBPA, CEP76, CFAP20DC, CFAP299, CLIC4, COX5A, CRYBA2, CSGALNACT1, CSNK1G1, CTHRC1, CYP27B1, CYP4F2, DBN1, DDHD2, DDX21, DENND1B, DGKQ, DIS3, DLGAP3, DNAJC17, DPF3, EFNA1, EIF1AX, EIF4A3, ELP1, EMP1, EMP2, EPB41L4B, ERAL1, EREG, ESYT2, FASTKD4, FFAR1, FSTL1, FTO, FUCA1, FXYD3, FZD3, GBP4, GIPC2, GLUD2, GNA12, GNAZ, GPT2, GRIK4, GRIN2D, GRWD1, H2BC13, HERC2, HEY1, HGH1, HIF1A, HLF, HMGCS2, HMGN2, HOXA3, HOXD3, HSPB6, IFI44, IFITM1, IFITM3, IFNG, IKZF2, IL15, IL3RA, IL6, ING2, INTS12, IRAK3, IRF1, ITGB2, ITGB3, ITPKA, KCNH2, KIF1B, KIF9, KLHL9, KPNB1, KRT27, L3MBTL4, LAMA4, LDLR, LIFR, LRG1, LRP8, LRRC26, LRRC32, LSM3, MAD2L1, MCL1, MFAP3, MGAT5, MIER2, MLLT3, MPHOSPH9, MPPED2, MPZL1, MRPS18B, MS4A6A, MTARC2, MTDH, MX2, MYC, MYLK, MYRIP, NAA15, NAA38, NACC2, NPHS2, NPR3, NTRK2, NUMB, NUP54, OLFML2B, OR2V2, OR4N4, P2RX1, PAGR1, PARL, PCDH9, PDE5A, PDHX, PEX1, PFKFB3, PLEKHF2, PLOD3, PLPPR3, PPP1R15B, PPP1R3F, PRELID2, PRG4, PRKAB2, PRKG1, PRUNE1, PTP4A1, PTPN11, PTS, RAB1A, RABAC1, RABEP1, RABGAP1L, RABIF, RB1, RDX, REEP1, RER1, RGCC, RGS20, RHCE, RNASEH2B, RNF39, RPL14, RPL15, RPLP2, RPS15A, RPS20, RPS6KB2, RXRB, S100A3, SAC3D1, SEC14L2, SERPINE1, SERPINI1, SEZ6, SHISA3, SHROOM2, SIVA1, SLC10A7, SLC25A10, SLC25A24, SLC25A39, SLC2A6, SLC35A2, SLC35F6, SLC47A1, SLC5A12, SMAD4, SMPDL3B, SNF8, SNRPE, SNX30, SORBS1, SOX2, SPC25, SRSF6, SSPN, SYNM, SYT17, TACSTD2, TADA3, TAF9, TBX1, TGS1, TMCC2, TMED2, TMEM127, TMEM165, TMEM184A, TMEM41B, TMSB4Y, TNFSF12, TNNT1, TOR1AIP1, TPST2, TRA2A, TRA2B, TRIM59, TSPAN13, TUBA1A, TUBB6, TULP2, UBE2S, UBXN8, UFSP2, UGDH, UPF3A, USP2, VEGFA, VIPR1, VRK2, WWOX, XG, ZDHHC23, ZDHHC5, ZNF274, ZNF354B, ZNF678

Column: 1476-4598-12-70-S6.xlsx-c2_all_v3_1_symbols_7ARACNE_FAe-Unnamed_349
Genes (254): ABCC3, ABCF2, ACSL6, ACTB, AHCYL1, ALDH1A2, ALX1, ANXA11, AQP1, ARHGAP24, ASAH2B, ATG12, B4GALT5, BAZ1B, BCL11A, BMP1, BRF2, BTN2A2, BUB3, C1GALT1, C1QBP, C4B, CAB39L, CACFD1, CAMK2N1, CAPN8, CARMIL2, CASKIN2, CASP7, CBFB, CCNA2, CCT8, CD24, CD2AP, CD302, CDCA2, CDKN2A, CDKN2C, CENPN, CEP170, CERS6, CES3, CFAP95, CGREF1, CILK1, CLIC1, CLPX, CNOT6, CNTN6, COL14A1, COX11, CPAP, CPEB4, CPM, CRADD, CTDSPL, CTNNAL1, CTSB, CUL2, CXCL1, CYFIP1, DCAKD, DDX3X, DDX42, DENND5B, DIO1, DOHH, DUSP23, DYNLT5, EHD1, EIF1B, ENDOG, ENTR1, EPHX1, ERMAP, ERN1, FADS3, FAM107B, FAM110B, FAM171A1, FANCC, FARSA, FASLG, FBXL18, FFAR3, FZD5, GAGE8, GAMT, GATA3, GATM, GFPT1, GNAI3, GPR180, GSR, GSTZ1, GULP1, H2BC15, HK1, HORMAD2, HSPA9, HSPB1, HSPD1, HYCC2, IBA57, IFNGR1, IFT122, IGDCC4, IL6R, ILF3, ING1, IRF8, JADE1, JAK2, JMJD4, KCNF1, KCTD15, KIF15, KLHL24, KRT10, LAMA3, LAMC1, LAPTM4B, LEPR, LHFPL2, LPXN, LRRC41, LY6K, MAML1, MAN2A2, MAP3K20, MAPKAPK5, MCL1, ME1, ME3, MED14, MERTK, MMP10, MRTO4, MSX2, MT1H, MT3, MUC13, MXD1, MYBL2, MYOM2, NARF, NDEL1, NDUFC1, NEIL3, NEMF, NIN, NIPAL1, NKG7, NOP56, NPAS2, NPDC1, NRAS, NRP2, NUDT3, OAS3, PARP12, PCDH18, PCDHB11, PDRG1, PHF3, PICK1, PIK3R1, PKP1, PLXNA2, POLR1B, POU2AF1, PPP1R10, PRIM2, PRR16, PRSS50, PSMB9, PSMG1, PWP2, RAB27A, RAB28, RAB3D, RAB3GAP2, RBPMS2, RCAN2, RCBTB2, REC8, REM1, RHBDF1, RIMKLA, RIN2, RNF24, RPL39, RPS2, RPS27A, RSL1D1, RTRAF, SDE2, SECISBP2L, SEPTIN4, SH3TC1, SIGIRR, SLC10A1, SLC10A2, SLC30A1, SLC30A5, SLC44A4, SLC4A11, SLC4A7, SLCO3A1, SND1, SNX19, SPAG6, SPATA6, SSR3, STC2, STIL, SUSD6, TAF1, TATDN3, TBCB, TGM2, THOC2, TIMM17A, TMEFF1, TMEM171, TMEM215, TMEM218, TNC, TNS2, TOP2A, TOPBP1, TOX, TRAM1, TRPC5, TSC22D1, TSPYL4, TTL, TUBB6, UPB1, USP14, UTS2R, VAMP1, VAMP5, VIPR2, VSX2, WDR11, XPNPEP1, YAF2, YPEL3, YPEL5, ZC3H12A, ZC3HAV1, ZG16B, ZNF532

Column: 1476-4598-12-70-S6.xlsx-c2_all_v3_1_symbols_7ARACNE_FAe-Unnamed_350
Genes (264): ABCE1, ABL2, ACAT1, ADAM10, AGPAT1, AKR1C1, ALDH7A1, AMPD3, ANKRD50, ANO1, AP5Z1, AQP1, ARFGAP3, ARLN, ARMC1, ARRB1, ASB8, ATG12, ATP6V1D, BAHCC1, BIRC3, BLK, BMP1, BTG1, CADM4, CAMK2N1, CAMTA1, CANX, CAST, CCDC71L, CD14, CD74, CDC25A, CDH1, CDK5RAP3, CDKN1A, CDKN2C, CENPC, CEP20, CHCHD5, CHRM3, CILK1, CLTB, CMC2, CNGB1, COL9A3, CPPED1, CSNK1A1, CTLA4, CTNNAL1, CUL1, CXCR4, CYB5A, CYBB, DCP1A, DDHD1, DENND2A, DEXI, DIDO1, DIP2A, DNAI4, DPM1, DUSP9, EEF1A1, EHBP1L1, EIF4G1, ELL2, EML3, EPDR1, EPGN, FABP3, FAF2, FBLN1, FBN1, FBXO42, FERMT2, FFAR2, FGF9, FIBP, FLT1, FOXF2, FZD7, GAS2L3, GC, GDF11, GDNF, GFAP, GHR, GNG10, GPI, GPSM2, GPX3, GPX7, GRM6, GSTM1, H2AZ1, H2BC14, IFFO2, IFI16, IFI44, IGFBP2, IL6ST, ING3, INTS9, IRS1, IRX4, ISG15, ITSN2, KCNA1, KCNC4, KLF9, KMT5B, LGR5, LRIF1, LSM6, LTN1, LUM, LXN, LYN, LYPD3, LYSMD3, MACROD2, MANSC1, MAP2K1, MAP3K3, MAPK13, MAPRE2, MCM6, MED24, MEST, METRN, MMP19, MORC2, MRPL17, MRPS28, MSMO1, MTUS1, MXD1, MYO10, NBEA, NCBP1, NDUFS3, NEU2, NFYC, NID2, NPW, NR4A2, NREP, NRP1, NSDHL, NTHL1, NTRK1, NUTF2, OTULINL, P2RX7, PABPC4, PAEP, PAIP2B, PALLD, PARP2, PBX3, PCNA, PCSK6, PDCD10, PDCD6, PEX11G, PHF5A, PHOX2B, PIAS1, PIKFYVE, PLXNB1, PMP22, POLR1H, POLR2B, POPDC1, POSTN, PPIL4, PPM1N, PRC1, PREX1, PRKDC, PRRG4, PSD4, PSMD7, PURA, QSER1, RALB, RDH11, RECQL4, REL, RETREG1, RFFL, RICTOR, RIPK2, RNF123, RPL7, RRAS2, RSPH4A, SBDS, SCD, SCFD1, SEMA3B, SERPINA1, SETMAR, SGCB, SGMS2, SH3BP4, SH3BP5, SIRT1, SKA3, SLC10A2, SLC22A24, SLC2A3, SLC30A2, SLC6A2, SMAP2, SNRPD3, SNX16, SOX14, SOX30, SP9, SPAG6, SPEN, SPON2, SRGN, SSR1, STAT3, STIM1, SWI5, SZRD1, TAF1D, TAF8, TAOK1, TAPBP, TBC1D4, TBXAS1, TCP11L2, TF, TGFA, TMC4, TMEM98, TOP1, TPRG1L, TREM1, TRIM45, TRIM59, TRIM68, TRIOBP, TSLIG1, TSPAN6, TXN, UBQLN1, UBQLN2, UROS, VMA12, WDR1, WIZ, WNT1, XPO5, ZDHHC5, ZNF207, ZNF292, ZNF418, ZNF804A

Column: 1476-4598-12-70-S6.xlsx-c2_all_v3_1_symbols_7ARACNE_FAe-Unnamed_351
Genes (250): AARS1, ABL1, ACTR3, ADGRA2, AGXT, ANKRA2, ANKRD6, ANTXR1, ARCN1, ASB17, ASF1B, ASPH, ATF5, ATP2A2, ATP5PB, ATP5PF, ATP6V0D1, ATP7B, BACH1, BAD, BASP1, BCLAF1, BET1, BRCA1, BRD1, BUB1B, C1orf116, C1orf53, C5AR1, CAV2, CCND1, CCND2, CD34, CEP170, CES1, CFAP276, CHKB, CKLF, CLEC14A, CLTC, CRIP1, CSNK2A1, CSTF2T, CTAG2, CXCL9, CXXC4, DDAH1, DEGS2, DENND6A, DIPK2B, DNAJB9, DPCD, DZIP3, E2F4, EDN3, EIF2AK3, EIF3E, EREG, EXO5, EXOSC4, FAM162A, FBXO6, FEZ2, FSTL1, FTCD, GADD45GIP1, GALNT6, GBF1, GDNF, GINS2, GM2A, GNG11, GNGT2, GOLGA5, GPR17, GPX4, GRK5, H2AC25, HACL2, HDAC3, HELLS, HLA-B, HOXD11, HTATIP2, ID4, IL1A, IL4R, IL7, INKA1, INS-IGF2, IPO5, IRF6, IRX1, ITGAE, KAT6B, KCNA3, KCNK5, KIF13A, KIF1C, KLF9, L2HGDH, LGALS1, LGALS2, LILRA1, LIMCH1, LPL, LSM1, LUZP1, MAGOH, MAT2A, MCC, MCMBP, MCTS1, MED12, METRNL, MGRN1, MIF4GD, MLLT10, MMP9, MRPL41, MRPS10, MXRA5, MYH9, NACC2, NBPF10, NCBP2, NCOA1, NDST1, NHERF2, NIBAN1, NIPAL3, NIPBL, NOCT, NOL10, NR4A1, NSUN7, NTRK3, NUDT16L1, OGDH, OR7A17, OSBPL3, PABPC4, PADI3, PARP14, PCK2, PCSK2, PDE3B, PDS5B, PHIP, PIK3AP1, PLA2G15, PLA2G4A, PLAAT2, PLAT, PLBD1, PLEKHH1, PMM2, POLD1, POLDIP2, PPIL3, PPIL4, PPIP5K2, PPP1R2C, PRC1, PRG2, PRL, PROS1, PRPF40A, PTPRM, QSOX1, RAB11FIP3, RAB21, RAB24, RAB27B, RAP2A, RARRES1, RASSF2, RBBP9, RCL1, RDH13, RESP18, RFC4, RIMBP2, RIMOC1, RPA3, RPF1, RPL27, RPL37, RPTN, SATB2, SCARB1, SCCPDH, SCMH1, SERF1A, SERPINA1, SH3BP5, SHC1, SHMT1, SHMT2, SLC22A3, SLC25A1, SLC25A13, SLC30A3, SLC39A3, SLFN5, SMAD5, SPG7, SPIN4, SPRY2, SRD5A1, SRGN, SRRM1, ST7L, STXBP6, SYF2, SYNE3, TAFA5, TBC1D24, TCERG1, TCF3, TEK, TENT5C, TFEC, TGFB2, THSD4, TK1, TLX1, TMED5, TNF, TNFRSF4, TOPBP1, TOR4A, TRIM24, TRIM58, TSC22D1, TUBB, UBAP2, UBE2O, UBE4B, VPS13B, VSTM4, WASF2, WNT2, WWC1, XRCC4, YIPF4, YTHDF2, ZFC3H1, ZFPM1, ZNRF4

Column: 1476-4598-12-70-S6.xlsx-c2_all_v3_1_symbols_7ARACNE_FAe-Unnamed_352
Genes (259): ABCB10, ABHD2, ABR, ACTA2, AHCTF1, AKNA, AKT1, ALDH2, ALOX12B, ANKRD18A, ANP32B, AP3D1, APLP2, ARAP1, AREG, ARMCX1, ARRDC4, ART1, ATAD2B, ATP5MC1, ATP6V0D1, ATP6V0E1, AVPR1B, AXIN1, B3GAT3, BAZ2B, BCAT2, BCL9L, BICD2, BMP1, BMP7, C18orf54, CACNA1A, CACNG4, CASP9, CAVIN1, CCDC40, CCDC91, CCL5, CCT2, CCT4, CD8B, CD99L2, CDC42BPG, CDH12, CDK11A, CDK19, CDK5R1, CEP57, CH25H, CHD1, CLDN10, CLDND1, CNTNAP1, COL8A1, COMMD3, CORO7, COX17, CPXM1, CR1, CSTPP1, CTSC, CTSS, CXCL3, CYP4F22, DAAM1, DAG1, DHX34, DHX9, DIAPH1, DIMT1, DMAC2L, DMPK, DMXL2, DNAJB14, DNMT1, DPPA2, DTWD1, DUSP1, E2F2, EBF1, EDARADD, EIF4EBP1, ELF3, ELK3, ERG, ERO1A, FAM43A, FBXO33, FGF13, FH, FILIP1L, FOXF1, FTH1, G3BP1, GAMT, GDF10, GDPD2, GKAP1, GPR18, GPR83, GPR87, GPX1, GSKIP, GSTA4, GSTM3, GUCA2B, HCFC1, HIRA, HMGN4, HPD, HSPB2, HTRA1, HYOU1, ICA1, IDH2, IER2, IFNAR2, IFRD1, IKBKE, IL17RC, IL7R, ILF3, ING2, IYD, JUND, KIF22, KLHL12, KRAS, L1TD1, LIN28A, LMO3, LPGAT1, LUZP2, LYPLA1, LYST, LZIC, MAL2, MALL, MB, MBP, MCUB, MIS12, MON1A, MOXD1, MRAP2, MRPL20, MRPL23, MRPL51, MYO1D, MYO5B, NAP1L4, NCAN, NELFA, NELL2, NEUROG2, NOPCHAP1, NPY5R, NR1I3, NUP37, NUP62, OR13G1, OSGEP, P2RY12, PABPN1, PACSIN3, PAK1IP1, PDHA1, PDHB, PDLIM5, PGK1, PKIG, PLAAT2, POC1B, POLB, POLD3, POMGNT2, PPP1R11, PPP2R5A, PRIM1, PTPRC, PVR, PWP2, RETREG3, RFC2, RGS10, RIPOR2, RNASE3, RPA2, RPL19, RPLP2, RRM1, RRM2, S100A7, SCARA5, SDC4, SEC13, SEL1L, SERTAD1, SETD5, SH2B2, SHISA6, SIN3A, SKIC8, SKP1, SLC34A1, SLC35A3, SLCO1A2, SMIM8, SNRK, SOX9, SRPX, SRPX2, SSUH2, ST6GAL1, STARD4, STK38L, STUB1, SUCNR1, SUMO3, SUSD1, TACSTD2, TAGLN3, TBC1D24, TECR, TESMIN, TFDP1, TGFBR2, THOP1, THSD7A, TIRAP, TLE3, TMED5, TMEM255B, TMEM256, TNK1, TRAF3IP3, TRIB1, TTI2, TXN2, UBA1, UCHL3, UGCG, ULBP2, URI1, UROS, USP47, VEGFA, VSNL1, WDCP, WDR72, WDR77, WNT3, WRN, WWC2, ZC3H11A, ZC3H12A, ZNF396, ZNF830

Column: 1476-4598-12-70-S6.xlsx-c2_all_v3_1_symbols_7ARACNE_FAe-Unnamed_353
Genes (253): ABHD12, ACTRT3, ADH4, AGA, APOC2, AREG, ARID5B, ASAP1, ATXN2, BCL2L1, BIRC5, BLK, BMP8A, BNIP3, BRD2, BRMS1, BRWD1, BTBD3, C1QL1, C1QTNF4, CACNA1I, CAP2, CCDC107, CDC27, CDKN3, CENPH, CEP68, CMTM4, CNOT9, COMP, CORO1A, CPXM2, CRYBA2, CRYBG2, CTSK, CXCL1, CYRIA, DCBLD1, DDX46, DEGS2, DHRS3, DIMT1, DLEU7, DLGAP3, DLX4, DNAJC2, DNAJC3, DOHH, DRAM1, DYNLL1, DYNLT3, E2F7, EDAR, EEF1E1, EGF, EGLN3, EIF3I, ELMOD1, ENC1, ENDOG, EPS8L1, ERGIC1, ERO1B, ESRP1, FADS1, FAM107B, FBXL7, FERMT3, FGFR4, FLNC, FOXF2, FOXK2, FOXP2, GAN, GLIS2, GNPNAT1, GOPC, GPR107, GPR83, GSDME, GSX2, GTF3C1, GTPBP4, GUCA1A, H2BC9, HDGFL3, HELQ, HMGN5, HNRNPA3, HNRNPU, HOXA13, HSDL2, ICAM2, IFITM1, IFT81, IGFBP2, IL10RB, IL18, ING3, IP6K2, ITPR1, KBTBD11, KBTBD8, KCTD10, KIAA1671, KLC2, KPNA4, KPNA6, KRT13, KTN1, LEFTY2, LFNG, LPAR1, LPIN2, LRP1B, MAGEA8, MAGT1, MAP3K7, MATK, MATN4, MBTPS2, ME2, MED17, MGMT, MINDY3, MLLT11, MMAB, MMP9, MOCOS, MON2, MPC2, MPZL1, MRPL33, MT1M, MTMR10, MTX3, MUC16, MXD3, NAGK, NDC1, NETO2, NFYC, NINJ1, NKAIN1, NLGN4X, NOCT, NPPC, NR1D2, NR2F1, NRBF2, NUDT3, NXNL2, NXT1, OASL, OLFML3, OR2Y1, OR2Z1, PALM3, PARM1, PCGF2, PDHB, PGK1, PGRMC1, PHC1, PIP5K1B, PLA2G2D, PLAGL1, PNOC, PPARG, PPAT, PPP1R10, PRDX1, PROKR1, PRR13, PTP4A2, PWP2, RAB3GAP1, RAC2, RAD51, RALGAPA2, RBM4, RBPMS2, RC3H2, RCSD1, REV3L, RFX5, RNF19A, ROPN1B, RPS24, RSL1D1, SAC3D1, SCARF1, SCOC, SDHAF4, SFXN4, SGCE, SGCG, SGSM3, SH3BGRL2, SH3GLB2, SH3PXD2B, SHCBP1, SHFL, SIRPA, SLC25A20, SLC25A39, SLC39A7, SLC6A4, SMARCD3, SMC2, SMCO4, SNAI1, SNX22, SNX9, SOD2, SP100, SPATS2, SRGAP1, SRSF1, SSBP2, ST6GAL1, STK3, SUGCT, SUPT16H, TALDO1, TCIM, TERF1, TIMM9, TIMP4, TJP3, TNFAIP2, TNK1, TRAPPC11, TRIM36, TRIM38, TUBB, TYMP, UBE2G1, UMPS, UST, VPS37A, WDR19, WDR43, WNT5A, XPNPEP3, XRCC3, YY1, ZBTB33, ZBTB35, ZDHHC21, ZEB2, ZFTA, ZNF207

Column: 1476-4598-12-70-S6.xlsx-c2_all_v3_1_symbols_7ARACNE_FAe-Unnamed_354
Genes (255): AAMDC, ABCC11, ABTB3, ACOD1, ACTMAP, ADAP2, ALDH1A1, ARGLU1, ARHGEF16, ARHGEF5, ARRB1, ATOSA, ATP2A2, ATP5MC1, ATP8B4, AURKAIP1, BAMBI, BCL2A1, BMP2K, BNC1, BOC, BRCA2, C1S, CA13, CACNA1H, CACNG4, CADM1, CAMK2B, CAV2, CCDC124, CCNB1, CCT3, CD302, CD44, CDCA3, CDK12, CDT1, CHGA, CMTM7, CMTM8, CNIH4, CNTN4, COL6A3, COPA, COPS6, CPEB2, CPT2, CRISPLD2, CRTAP, CSNK1A1, CTCF, CTNND2, CXCL1, CXCL2, CXCL5, CYBB, CYP27B1, DAB2IP, DBI, DBNDD2, DDA1, DENND11, DGKQ, DMD, DNAJC11, DPH5, DPP7, DPYSL3, DSCC1, E2F8, EGLN2, EHD1, ELOB, EMP1, ERBB2, FAM184A, FAM216A, FASTKD2, FLNA, FOS, G3BP2, GALNT2, GATA4, GFM1, GNAZ, GPAM, GSDME, HADH, HEBP2, HES1, HLA-DRB1, ICE2, ID2, IDS, IFFO2, IFI27, IFT38, IGF2, IMPACT, INPPL1, IRF9, JUN, KCNK12, KCNMB1, KIF9, KLF7, KLRG2, KRT12, KRT4, LANCL2, LCE5A, LDLR, LEO1, LGR4, LRP10, LRRFIP2, LYPD1, LYST, MBNL1, MBOAT7, MIF4GD, MLH3, MME, MMUT, MRE11, MRPL44, MRPS18C, MS4A3, MZB1, NAA15, NAT1, NAV3, NDE1, NECTIN1, NFATC3, NFIB, NID1, NLGN4X, NME7, NOL4L, NOP2, NOX3, NPEPL1, NQO1, NRM, OMD, OR10H5, OR6S1, PAK1, PCDHB16, PCMTD1, PDE3A, PDGFB, PDGFD, PDGFRA, PGS1, PHF3, PHLDA1, PKD1, PLEKHA6, PLPPR2, PLXNB2, PPP1CB, PPP2R5E, PPP3CC, PRDX2, PRDX3, PRICKLE2, PROM2, PRPSAP1, PRR11, PTGES, PTK7, PTP4A1, PTS, QKI, RAB28, RAB4B, RAG2, RAI14, RBFOX2, RBFOX3, RCAN2, REG1B, RELB, RIN2, RLF, RMDN3, RPL29, RSPH14, RSPO1, RTN4RL2, SBSPON, SELL, SERINC1, SESN3, SFPQ, SFT2D2, SH3GL1, SH3GL3, SHQ1, SHROOM3, SIL1, SLC16A6, SLC22A4, SLC25A12, SLC35D2, SLC3A2, SLC5A8, SLPI, SMPD1, SNAP23, SNTB1, SNX4, SOX5, SPAG8, SPDL1, SPON1, SUMF2, SUPT20H, SYT7, TACSTD2, TBC1D10C, TBX3, TESMIN, TIMM17B, TIMM8B, TM2D2, TM6SF2, TMEM14A, TMEM160, TMEM219, TMEM43, TMEM45A, TMEM51, TMEM87B, TOP3A, TP53INP2, TSPAN3, TUBA4A, TUBB, TYMS, UBE2L3, UBN1, UBXN2A, UCP2, UFD1, UMODL1, UQCRC1, WNT6, ZAP70, ZNF267, ZNF614, ZNF771, ZNF789

Column: 1476-4598-12-70-S6.xlsx-c2_all_v3_1_symbols_7ARACNE_FAe-Unnamed_355
Genes (251): ABCA9, ACADVL, ACOX1, ADAMTS19, ALKBH8, AMFR, ANGPT1, ANP32B, AP2S1, AR, ASIP, ATF7IP, B3GNT5, B4GALNT3, BAIAP2, BBX, BCL2A1, BCL3, BEX3, BICRAL, BLMH, BMAL2, BMP2K, C1QB, C21orf58, CACNA1G, CALD1, CAMK2N1, CCL5, CCND1, CDK7, CDK9, CEACAM1, CELA1, CENPC, CER1, CES1, CFAP91, CFD, CHPF2, CHUK, CIB1, CLIC3, CLIC5, COA8, COG7, CORO1C, COX4I1, COX7A1, CPNE7, CPS1, CPVL, CRIM1, CROT, CTSD, CXCL10, CXCL3, CYBRD1, DCP2, DENND1A, DENND2D, DHRS13, DLD, DLL4, DNAH5, DNAL1, DPP4, DPP6, DSG2, E2F7, EBP, EIF2AK3, EIF4A3, ESCO2, EVA1B, EVI2A, EVL, FCHSD2, FDXR, FERMT2, FKBP4, FLNC, FLVCR1, GABRA1, GABRE, GALNT6, GAMT, GART, GAS1, GATA3, GBE1, GBP5, GEMIN2, GFRA1, GINS4, GMCL1, GNG2, GNL3, GPRC5C, GRAMD2B, GRIA2, HLA-G, HMGCS1, HOXC6, HSP90B1, HSPA1A, IGFALS, ILRUN, INF2, ING3, IPMK, IRAK1, IRAK3, ITGA3, JAZF1, JOSD1, KALRN, KATNAL1, KCNK10, KLK6, KMT2C, KRIT1, KYNU, LEPROTL1, LPAR1, LSM12, LSR, LY6E, MAP7, MATR3, MBNL1, METTL18, MIX23, MLF2, MPP1, MRE11, MSI1, MTMR12, MTO1, MYCBP2, MYL4, MYOD1, NANS, NCAPG, NCOA4, NFATC3, NHLRC2, NID1, NMU, NRXN1, NSF, NUP153, OGFOD2, OPRL1, OR2L13, OR9A2, PBK, PCDHA12, PCNA, PGBD5, PGRMC2, PHC2, PHPT1, PIP4K2C, PKIB, PLEKHG5, PLK2, PPP4R1, PRCC, PRLR, PROCR, PROK2, PTEN, PTPN21, PTPN6, RAB8B, RAD51, RAMP1, RANBP6, RANGRF, RBBP6, RBP4, RCC1L, RCC2, RDX, RFC1, RFC3, RIOK2, RNASEH2A, RND3, RPL37A, RPS18, RRP9, RSPO1, S100A11, S1PR3, SEC23IP, SEPTIN6, SESN2, SLC11A2, SLC18A1, SLC20A1, SLC27A3, SLC39A8, SLC3A2, SLC66A3, SLC9A1, SLIT2, SMAD3, SMAP1, SMPD2, SNRPN, SPICE1, SPON1, SRC, SREK1, SRPK1, SSH1, STIL, STK17B, SZRD1, TADA3, TAPBP, TAX1BP1, TDRKH, TIE1, TLE4, TMBIM6, TMEM109, TMEM127, TMEM140, TMEM59, TMPRSS12, TRADD, TRIM24, TSC22D3, TSG101, TSPAN18, UGGT1, UNC119B, UTP4, WNT7A, XDH, XPO1, ZEB1, ZIC5, ZNF273, ZNF280A, ZNF34, ZNF395, ZNF704

Column: 1476-4598-12-70-S6.xlsx-c2_all_v3_1_symbols_7ARACNE_FAe-Unnamed_356
Genes (248): ABT1, ADAMTS12, ADAMTS5, ADRB2, AKAP13, AKR7A2, ANKRD23, ARHGAP15, ARHGDIA, ASIC1, ATAD2, ATP5PB, ATP9A, BARX1, BCAM, BCKDHB, BICC1, BICDL1, BMP4, BRMS1L, BYSL, CACNB3, CARMIL1, CCNC, CCNG1, CCNL2, CCR7, CDH16, CDK6, CDKN2A, CENPQ, CFAP57, CHAC1, CHD7, CHKA, CHN2, CHST11, CKS1B, COCH, COL4A2, COX10, COX6A1, CRIP1, CRYGA, CRYGD, CTDSP1, CTH, CTSC, DBF4, DGUOK, DHX29, DLG4, DNAJB13, DOCK9, DPM1, DSG2, E2F8, EIF1AX, ENOX1, ENTPD3, ERBB3, ERCC6L2, ERI3, ERLN, FABP1, FAM234B, FASTKD4, FBN2, FBXO32, FBXW4, FCGR3A, FIG4, FLOT1, FOS, FOXB1, FOXF1, FRMD7, FUT2, FZD2, GASK1B, GEMIN2, GFM1, GGT7, GMPS, GNAI3, GOLGA5, GRP, H2BC17, HEBP1, HERC3, HEXA, HLA-B, HMGN1, HMGN3, HNMT, HNRNPC, HNRNPL, HS6ST2, IGSF1, IL17RA, IRAK2, KANK1, KANK2, KCNJ6, KDM6B, KLHL12, KLK7, KNL1, KPNA4, KRT74, LATS2, LBP, LCK, LDHA, LMBR1, LMTK1, LRIG1, LRRC61, LYAR, MAP1A, MASP2, MECP2, MED11, MFGE8, MRAS, MRPL35, MRPS34, MTUS1, NCAM1, NDUFV2, NES, NET1, NFE2L2, NID2, NPC1, NPC2, NSG2, NUP85, NUSAP1, OGDHL, OIP5, OR14A16, OR2B6, OTOP2, PAM, PAX9, PBX2, PDE9A, PEA15, PEX6, PGR, PHYHD1, PIGW, PIM1, PJA1, PLAAT1, PLAT, PLBD2, PLEK, POLL, PON2, POU2AF1, PPP1R16B, PPP2R3A, PRKCD, PROC, PROM1, PSMA2, PSMF1, PSRC1, QDPR, RAB11FIP2, RAB1B, RARS1, RASSF1, REPS2, RETREG3, RHOT2, RNF135, RNF157, RPL35, RPS9, RTN4R, RUBCN, RUNDC3A, RUVBL2, S100A1, SERGEF, SESN1, SFMBT1, SIGLEC5, SIPA1L1, SIRT7, SLAIN1, SLC1A3, SLC49A4, SMAD4, SMC4, SMIM43, SNCG, SNRPB, SOSTDC1, SP3, SPIN1, SPINT1, SPTB, SQLE, SSBP2, SSTR2, STAG3, STS, STYX, SURF4, TADA2B, TARS3, TCF4, TFDP2, THOC2, TIMM21, TLCD2, TLN2, TLR2, TLR7, TMOD3, TMTC2, TPGS2, TPP2, TPT1, TRIM38, TRIP4, TSNAX, TSPAN2, TTR, TUBA1A, TUT7, TYK2, UCHL1, VDR, VN1R4, VTN, WDR26, WDR74, WIPF2, WNT7B, ZBTB10, ZDHHC12, ZNF146, ZNF623

Column: 1476-4598-12-70-S6.xlsx-c2_all_v3_1_symbols_7ARACNE_FAe-Unnamed_357
Genes (251): ABCC1, ABCC4, ABHD6, ABLIM1, ACAA2, ACE, ACER3, ACOT9, ADAMTS1, ADAMTS4, AGPAT2, AGTR2, AHR, ALAS1, ALDH1B1, AMPD3, ANKRD24, ANXA2, ANXA6, APMAP, ARL4A, BCL2L12, BCLAF3, BHMT, BMI1, BTF3L4, BZW1, CALHM5, CARNMT1, CASZ1, CBX5, CCDC40, CCKBR, CCN1, CD74, CDCA7, CDK16, CDKN1B, CFLAR, CHPT1, CLDND1, COMT, COPZ2, CPNE2, CRELD1, CRIM1, CRYBG3, CTPS1, CXADR, CXCL2, DAGLB, DDR2, DECR1, DHCR24, DHRS11, DMTN, DNAI4, DRAM1, DTX3, DUSP10, DUSP5, DYRK4, DZIP1, EDEM1, EED, EIF5, ELOVL5, EMP1, ENTPD5, EPHB1, EPM2AIP1, FAAP20, FADD, FBP1, FERMT1, FOXH1, FXYD6, GATA6, GBA1, GDI2, GEMIN5, GFPT1, GJD2, GLO1, GLRA3, GNB4, GNL2, GPNMB, GPR153, GPR27, GPSM1, GRPR, H1-5, H2BC21, H2BC5, H3C13, H4C3, HEXB, HRH1, HS3ST2, HSD17B10, HSD17B8, IFITM10, IFITM3, IFNA21, IGDCC3, IGF2BP3, IL23A, IL2RB, IQGAP2, IRF1, IRF2BPL, IST1, ITGA3, ITPKA, ITSN2, KANSL2, KCNA2, KCNMA1, KCTD14, KDM1B, KDM3A, KLB, LAMTOR1, LAYN, LDHC, LIAS, LIMK2, LPAR4, LRRC10, LUC7L3, MAGED2, MAP6, MAPDA, MAPK8IP2, MARCHF6, MATN1, MEAF6, MFN1, MLST8, MNX1, MPPE1, MR1, MRPL57, MRPS18B, MTUS1, MTX1, MUTYH, MYB, MYCBP, N4BP2L1, NAMPT, NBN, NDUFV3, NFKB2, NFKBID, NR2C1, OAF, OR2F1, PDLIM5, PER2, PIK3R3, PITPNB, PLA2R1, PLAAT3, PLAU, PLK4, PLXNA4, PPA2, PPP1CA, PRKAR2A, PRMT1, PRMT3, PRSS12, PRTFDC1, PSAP, PTGS2, PTK6, PTPRB, PYCR1, RAB6A, RAB6B, RABGAP1, RAD1, RBL2, RBM4, RECK, RER1, RFC3, RHOH, RHPN1, RITA1, RMI1, RNH1, RPL22L1, S100A7, SAR1A, SART3, SEC63, SEL1L3, SEMA4B, SERPINB1, SHISA2, SIGLEC15, SLC14A1, SLC16A10, SLC1A4, SLC25A14, SLC6A20, SNRPB, SNRPB2, SPACA9, SPAG6, SPEF1, SRD5A1, SRPX, STK4, STX3, SUGP2, TBP, TCF7L1, TFAP2A, THAP3, THAP5, THBD, TINAG, TM9SF1, TMEM120B, TMEM9B, TNFSF8, TPP1, TRIB1, TRIM2, TSPAN2, TYR, UBE2A, UCK2, USP9X, VAX2, WARS1, WDHD1, WDR13, WDR43, WNT8B, XPR1, XRCC6, ZC3H7A, ZNF24, ZNF385B, ZNF426, ZNF534

Column: 1476-4598-12-70-S6.xlsx-c2_all_v3_1_symbols_7ARACNE_FAe-Unnamed_358
Genes (248): AARS2, ACACB, ADCY8, ADGRE2, ADGRG6, ADIPOR2, ALX1, ANKRD6, AP3S1, APOA5, APOLD1, ARRDC4, ATP23, ATP5IF1, B3GAT1, BCAS4, BCL2L15, BPNT2, BRD3OS, BRIP1, C19orf44, C1QTNF3, C1QTNF4, C6orf120, CACNA1A, CACYBP, CAMK2G, CAPZA2, CBR1, CCK, CCND3, CD37, CD99, CDKN1A, CDON, CELSR3, CHCHD4, CHMP7, CHURC1, CMBL, CNN3, COL25A1, COQ8A, CTC1, CTSB, CTXN1, CUEDC1, DCAF15, DCP1B, DCTN2, DHX30, DMRT3, DNAJA4, DNAJB2, DNAJC6, DNM2, DPF3, DYNC2LI1, EGR1, ELOA2, EMP2, ENDOD1, EPAS1, ERC1, ERCC8, ERRFI1, EVA1C, FAM168B, FSTL1, GABBR2, GAK, GALNT6, GBP5, GGH, GINS1, GJB3, GLT8D1, GMPR, GPR132, GPS2, GPX4, GRHL2, GSR, HEXA, HS1BP3, HTT, HYAL2, IDS, IGFALS, IGFBP4, IGFBP6, IL13, IL1A, ILRUN, INPP5F, IRF2, KDM3A, KLF2, KLK4, KLKB1, KNOP1, KNSTRN, LAMA2, LAMP1, LDHA, LDHAL6B, LPAR1, LRG1, LSM5, LYST, MAN1B1, MARCHF6, MARCHF7, MCHR1, MCM7, METTL16, METTL5, MFAP5, MFN2, MGP, MLPH, MMP16, MYL6B, NAB2, NAT10, NCOA1, NDOR1, NDUFS8, NFIX, NFKB2, NFYC, NLRP14, NOCT, NOX4, NPAT, NUDT5, NUF2, NUP54, OAZ1, OR4M1, OSBPL6, OSR2, PAX8, PCDH1, PCMT1, PDK4, PEBP1, PELI1, PFKFB3, PFN1, PGAP3, PGP, PHF11, PHF20L1, PHKG2, PIP5K1A, PITPNM2, PLEKHB2, PLXNB2, POU2AF1, POU3F2, PPP1CC, PRAG1, PRMT3, PSMB5, PTK2B, PUS7, RAB40B, RAD51AP1, RAD9A, RAPH1, RARRES1, RASEF, RASSF2, RBBP6, REEP2, REPS2, RFC1, RFTN1, RFX3, RIBC2, RIMS1, RNF24, RNF25, RO60, RPL38, RRAGD, RSF1, S100A10, S1PR1, SACK1D, SAGE1, SAMD13, SART3, SCML4, SDHC, SFPQ, SFRP2, SIAH2, SLC17A2, SLC1A3, SLC24A3, SLC25A5, SLC29A1, SLC8B1, SLC9A1, SMARCB1, SMG1, SNX10, SOS1, SP3, SRD5A2, SSX5, STIL, SYT1, SYTL2, TAS2R1, TCF19, TFRC, THBD, TIRAP, TJP3, TM9SF2, TMEM106B, TMEM141, TMEM242, TMEM259, TNPO1, TOMM20, TOMM40L, TPI1, TPR, TRAM2, TRIM11, TST, U2AF2, UBE3A, UST, VDAC2, VPS13C, WDR26, WNT1, WNT10B, WNT5B, ZBTB7B, ZNF296, ZNF496, ZSWIM8

Column: 1476-4598-12-70-S6.xlsx-c2_all_v3_1_symbols_7ARACNE_FAe-Unnamed_359
Genes (248): ACKR3, ADGRL1, ADIPOR1, AKR1D1, ALG3, ANXA1, ANXA6, APBA2, APIP, AQR, ASPH, ATAD5, ATP8B3, BAX, BEX2, BID, BOC, BRAP, BZW2, C18orf32, C1orf115, C1orf216, C1orf54, CABLES1, CAMK2D, CAPN3, CASP4, CBFB, CCNA2, CCNB2, CCRL2, CD34, CDC40, CDC42EP1, CDH19, CDK18, CENPK, CENPM, CENPN, CFAP91, CGNL1, CHPF2, CHPT1, CHRD, CIP2A, CKB, CLIP3, COASY, COCH, COLEC11, CORO1C, COX7A1, COX7B, COXFA4L3, CPAP, CRABP2, CRIP1, CTBP1, CTSC, CTSD, CTTNBP2, CUL2, CXADR, CYP4B1, DACH1, DAZAP1, DCAF8, DGKG, DMRTA1, DNAJA1, DNAJC9, DNTTIP1, DSCAML1, DUT, F10, F2R, FHL1, FPR2, FXN, FZD1, GABARAP, GALR2, GASK1B, GGACT, GLRX, GOLT1A, GOT1, GPER1, GPRC5B, H3C4, H4C1, HLA-DMA, HLA-DQB1, HNRNPD, HS3ST2, HSD17B6, HSD17B8, HYOU1, IFIT2, IL2RG, IL6, INSL6, INTS3, IRAK2, IRF3, ITPR1, JAG2, KCTD21, KDM3B, KHNYN, KIF3C, KNL1, KPNA3, KRT14, LARGE1, LASP1, LAYN, LHFPL3, LRCH3, LRIG1, LZTFL1, MAGEA12, MCCC2, MEAF6, MEOX2, MFAP5, MKI67, MLH1, MLLT11, MLYCD, MNS1, MPZL1, MPZL2, MRTFA, MTERF2, MTERF4, MYB, MYBL2, MYH14, NGRN, NPHP3, NPTN, NR3C2, NSMCE1, NUP214, OR12D2, ORMDL3, PADI1, PCDH7, PCM1, PDGFRA, PDIA3, PDZD2, PELP1, PFKM, PFN3, PGAM5, PGCKA1, PGM3, PHLDA2, PIAS2, PLA2G7, PLAGL1, PLAT, PLIN2, PLVAP, PMFBP1, PNP, POLD1, PPA2, PRAF2, PSMA6, RAB20, RBMS1, RDM1, RFC3, RGS20, RHOD, ROCK2, ROR2, RPA2, RPL34, RPS11, RWDD1, SCNN1A, SDHAF3, SDR9C7, SEC24D, SELENBP1, SEPSECS, SERPINF1, SIGLEC10, SIK1, SKP2, SLC12A2, SLC1A2, SLC39A6, SLC5A5, SLC8A2, SLIRP, SMAGP, SMPD4, SNAPC5, SNRNP48, SNRPG, SNX7, SOBP, SPAST, SRC, SRGAP2, ST3GAL6, STAT5A, SUPT20H, SVIP, SYK, TBC1D31, TBC1D3F, TBC1D9B, TBL1X, TC2N, TCF3, TFPI2, THBS2, TMBIM6, TMC1, TMED5, TMEM106A, TMEM107, TNC, TRAF4, UBE2L6, UCHL5, ULK2, UNC93A, UQCR11, USP16, USP38, USP45, VPS13B, VPS35, VRTN, WASL, WNK4, WNT11, XRCC6, ZFP64, ZGRF1, ZNF7

Column: 1476-4598-12-70-S6.xlsx-c2_all_v3_1_symbols_7ARACNE_FAe-Unnamed_360
Genes (248): A2M, ABCB9, ACACA, ACP1, ALAS1, ALG13, ANK3, ANKHD1, ANTXR2, ANXA4, ARPP19, ARSB, ASF1A, ATP1B1, ATP5PB, AURKB, B4GALNT1, B4GALT5, BAZ2B, BCL3, BCL6, BICC1, BRD4, BTG3, C7orf57, CARS1, CCNF, CD36, CD96, CDC25A, CEBPG, CEMIP, CETP, CHD5, CHI3L1, CHMP4B, CLEC3B, COL4A5, COXFA4, CWH43, CXCL2, CYBC1, CYP4F22, DAB2, DARS2, DCPH1, DCUN1D4, DIPK2A, DRAM1, DRD4, DSTN, DUSP1, ECM2, EFNA1, EFTUD2, EIF4H, ELL2, ELMO3, ERCC4, ERI1, ETV5, EVI2B, FAAP20, FAM162A, FBLIM1, FBXW2, FGF18, FHIP1A, FNDC3A, FOS, FZD7, GAL, GATA6, GHRHR, GNS, GPC6, GPSM2, GSTCD, H2AZ1, H4C4, HCRT, HK1, HLA-F, HMGA1, HPD, HPF1, IGFL2, IL18R1, IL33, ILDR1, ILDR2, INPP1, IRF4, ISG20L2, ITGB1BP1, ITPRIP, JOSD1, KCTD6, KIF22, KLF3, KLF5, KLHL26, KLHL42, KNTC1, KYNU, L3MBTL2, LAIR2, LFNG, LIN28A, LMAN1, LRG1, LTF, MAGED1, MAL2, MAML2, MANEA, MAP2, MARCHF6, MARVELD2, MAST4, MCM2, MCM8, MED19, METTL1, MITF, MMP3, MMP9, MORC3, MSX1, MTF2, MYO1B, NASP, NCAPG2, NDUFA6, NDUFB5, NFIL3, NME1, NOLC1, OR2B11, OR2V2, PAPSS2, PCGF5, PCNA, PCYT2, PDE7A, PGAP2, PGLS, PHLDB2, PLA2G15, PNOC, PNP, PPFIBP2, PPP1R35, PPP3CC, PPP3R1, PRAME, PREX1, PSD3, PSMG1, PTGER4, RAB30, RAD23B, RAD51C, RANBP2, RBMX, RDH16, RGS1, RGS2, RHOB, RNASEK, RPS6KA4, RSRC2, RUVBL1, SAG, SAMHD1, SBNO1, SCGB3A2, SCRIB, SDC1, SDC2, SEC23IP, SEC62, SERPINE1, SFXN1, SH2D3A, SLAMF9, SLC25A19, SLC30A1, SLC30A2, SLC30A9, SLC38A10, SLC44A4, SLC48A1, SLC5A6, SLC8A1, SLURP1, SMOX, SP3, SPATA31C2, SPINT3, SPRR2A, SREBF1, SSUH2, STAG2, STAT1, STEAP1, STMN2, SUSD4, SYNJ2BP, TACSTD2, TAF7, TANC2, TCEA3, TEAD3, TENM4, TES, TESK2, THAP4, TM2D1, TMEM127, TMEM181, TMEM62, TMPO, TP53BP2, TRAP1, TRMT1L, TSC22D2, TST, TUBB, TUBB2A, UNC119, UNC13A, VPS52, VPS9D1, WEE1, WFDC2, WIZ, WNT2B, WWOX, XPO5, YDJC, ZDHHC4, ZFP36, ZFP36L1, ZNF219, ZNF646, ZNF93, ZNHIT1

Column: 1476-4598-12-70-S6.xlsx-c2_all_v3_1_symbols_7ARACNE_FAe-Unnamed_361
Genes (240): AAAS, ACADVL, ACTN3, ACVRL1, AGMAT, AHSG, AK3, ALDH16A1, AP2A1, APBA2, APOL6, ASPH, ATAD2, ATF6, ATP10D, BICDL1, C20orf144, C7orf25, CAMSAP1, CAMSAP2, CAPG, CBR1, CCR7, CD28, CDK5R1, CGNL1, CLOCK, CNGA4, CNN2, CNTN4, COL13A1, COPS3, CPSF4, CR2, CRIPTO, CRYAB, CX3CR1, CYLD, CYP1B1, DEPDC1, DFFA, DKK3, DLG2, DNAJB6, DSC2, DSCAML1, DUS1L, EFTUD2, EGFR, EIF3I, FAM178B, FARP1, FASN, FAXDC2, FBN1, FBXW4, FCGBP, FLOT2, FLRT3, FMO1, FZD5, GABRB1, GEMIN6, GOLGA4, GSTO1, H4C6, HCK, HCRTR1, HDGF, HELZ2, HIPK2, HPRT1, HSP90AB1, HSPA13, HSPA4, HSPA8, ICAM5, IFI16, IFNGR2, IFRD2, IGF2BP3, IL2RA, IL6R, IRF5, KCNIP1, KCNJ12, KDM3B, KIF13A, KLHL20, LDHB, LGALS7, LHFPL2, LIPH, LNX2, LRRC2, LYN, MAP7D2, MBNL2, MCM2, MIF4GD, MLLT3, MLNR, MMP7, MORC2, MPP7, MRPL1, MRPS12, MSH2, MTG1, MTO1, MTPAP, MTRR, MYADM, NAV2, NCDN, NCOA5, NEFH, NEK7, NELFE, NEXN, NKAIN4, NLGN2, NPDC1, NQO1, NT5M, NUCB1, NUDCD2, NUP37, NUSAP1, ORC5, PAK2, PAMR1, PDGFRA, PGM2, PHKB, PIGW, PKIG, PLEKHG4B, PNO1, PODN, POLR3G, PPP1R27, PRAM1, PRDM12, PRICKLE4, PRRX1, PSMA3, PSMC3IP, PSMD3, PTCD3, PTPN21, PTPRN2, PTTG2, PYCR3, RAB17, RABEP1, RAD23B, RASSF7, RBM8A, RERE, RGS5, RIOX1, RIPOR1, RNF122, RPL36, S100A2, SATB1, SCN1B, SEMA4A, SH3GL2, SH3RF1, SIPA1L2, SLAMF8, SLC16A1, SLC24A3, SLC35B1, SLC43A1, SLC45A3, SLC52A2, SLC5A3, SLC8A3, SLFN13, SLX1A, SMIM20, SNRNP200, SNRPF, SPAG4, SPAG7, SPI1, SPRR1B, SREBF2, SRP14, SRP54, SRPK1, SRSF1, SRSF4, SSBP2, SSC5D, ST6GAL1, STAU2, STBD1, STRAP, STT3A, SULT2B1, SUSD4, TAF12, TCF7, TGIF2, THOP1, TIFAB, TJP2, TMEM131L, TMEM161A, TMEM67, TNFRSF11B, TNPO3, TRA2B, TRAF3IP2, TRAPPC2L, TRPM7, TTC31, TUFT1, TXNDC16, TXNL4A, U2SURP, UGGT2, UNC5A, USP25, WBP4, WIPI1, WNT9A, YPEL3, ZBTB18, ZBTB35, ZC3H15, ZC3H3, ZCCHC9, ZFP36, ZNF43, ZSCAN31

Column: 1476-4598-12-70-S6.xlsx-c2_all_v3_1_symbols_7ARACNE_FAe-Unnamed_362
Genes (252): A4GALT, ABCB4, ABCD1, ABL2, ACAA2, ADA, ADGRL3, AIFM2, ALOX12, AMPD1, ANKRD20A1, ANKRD28, APOBR, APOC1, ARFGEF1, ARHGAP30, ARHGAP9, ARHGEF12, ARPC5L, ASPM, ATF3, ATF4, B3GNT5, BANF1, BSX, BTN3A2, C1QTNF12, C1R, C7, C9orf85, CA13, CAST, CCDC80, CDC27, CDH23, CERS4, CFL2, CLDN10, CLTB, CNTROB, COL16A1, COL6A1, CPS1, CYP39A1, CYTH1, CYTH3, DCLRE1B, DCUN1D1, DDIAS, DEF6, DGAT2, DHRS7, DIDO1, DMXL1, DNAAF11, DNAJB1, DNAJB4, DNAJC16, DNM1L, DSG2, DUSP12, DUSP14, DYNC2LI1, EGR2, ELOB, ENDOD1, EOLA1, EPHA2, ERO1A, ETV6, FAM3C, FERRY3, FOSL2, GAB2, GALNT11, GAS6, GCLM, GINM1, GOLT1A, GPC1, GPR137B, GPR39, GPR68, GSTO1, GTPBP6, GULP1, H2AC8, H2AJ, H4C12, H4C14, HCRTR2, HES6, HEXIM2, HIF1AN, HILPDA, HMGCS1, HMGN2, HOXC9, HSCB, HSDL2, IFNGR2, IGSF10, IL1B, IL27, INSM1, IQSEC1, IRAK1, IRAK2, IRF2BPL, IRF6, IRF8, IRS1, KDELR1, KIF1B, KLK5, KMT2C, KNG1, KNOP1, KPNA1, KRT17, KRT8, LSP1, LST1, LTAP1, MAST4, MCEE, MED11, MINPP1, MIS18BP1, MSH2, MTG2, MTRF1, MTSS1, MYLIP, MYOD1, NAA38, NACA, NAP1L1, NAV2, NCAPH, NDUFA5, NMT2, NSL1, NTHL1, NTSR2, NUF2, NUP93, OFD1, OPA1, OPRK1, OR8B8, OSMR, OXCT1, PCMT1, PDE4C, PDSS2, PGM2, PHACTR3, PHKB, PIGA, PKHD1, PKP4, PLXNA2, PODXL, POGLUT1, PPFIA1, PPP1R7, PRKAA1, PRKAR2B, PROKR1, PSMA5, PTBP3, PTPRCAP, PUS1, RAB11A, RAB37, RAB7A, RAD54B, RAP1A, RASSF8, RCL1, RIMBP3, RPA1, RPL10, RSRC2, RTF2, RUNDC1, SAXO6, SCP2, SDHD, SELENBP1, SEMA5A, SERPINE2, SGSM1, SH2B3, SH3TC1, SHC1, SIK3, SKAP2, SLC16A1, SLC2A10, SLC35A5, SLC35E1, SLC44A2, SLC51A, SLC6A14, SPRYD3, SPSB1, SPX, SRGAP2C, ST3GAL1, STAR, SYNGR1, SYTL2, TAGLN, TANK, TARS1, TBC1D9, TCF21, TFAP4, TFRC, TG, TGM2, TIMELESS, TLR2, TM9SF3, TMEM150C, TMEM43, TMEM45B, TMEM70, TMEM86A, TNS1, TRIB3, TRIP13, TSPYL1, TTC1, TUBA1A, UBE2C, UBE2E2, UHRF1, USP14, USP24, USP31, VPS37A, VWC2, WASF3, WFDC2, WNT9B, XPOT, YY1, ZNF483, ZRANB2
